Paper: PMC7484391
Source: Rummagene, which extracts columns of genes from supplementary tables. Genes are given as human symbols even where the study used another organism, and not in the table's order.

Column: v1.xml-Table_3-Symbol
Genes (17): CYP1B1 CYP2A13 AKR1B15 JPT1 AKR1C1 AKR1B10 MT1G GPX2 TXN DUOX2 PTPRH VPS37B PGD TMEM178A ALDH3A1 SLC23A1 DNAH5
